Source: Rummagene, which extracts columns of genes from supplementary tables. Genes are given as human symbols even where the study used another organism, and not in the table's order.

Genes (25): CCL2 IL22 IL4 LIF CXCL10 IL17A HGF BDNF IL9 IL6 FGF2 IL27 IL2 IL18 IL13 IL5 TNF IL10 CCL5 VEGFD KITLG EGF IL31 IL7 IL15
Column: awag068_supplementary_data.pdf-2-Unnamed_0

Paper: PMC13634649
